Paper: PMC2895010
Source: Rummagene, which extracts columns of genes from supplementary tables. Genes are given as human symbols even where the study used another organism, and not in the table's order.

Column: v1.xml-Table_2-Unnamed_0
Genes (5): PLS1, LCP1, PLS3, SOD1, ALS2
